Paper: PMC10035762
Gene lists read by software from the paper's tables and supplementary files (Rummagene). Names were converted to human gene symbols, whatever the organism studied; row order is not kept.

Column: v1.xml-Table_1-Gene
Genes (43): PLAAT2, CD1B, FAAH2, ADGRE3, OR14L1, LILRA1, KCNK17, S100A12, SIRPB2, H2AC19, SIRPD, OXER1, TRIM64, ZNF860, KLRF1, PLEKHG7, TRIM49D1, CSNK1A1L, TMEM272, TRIM49D2, ZNF683, LGALS9C, PROC, PI3, LILRB2, TRABD2A, TRIM64B, LILRA2, CTSV, SLC9C2, CASP5, GNLY, LGALS9B, NT5DC4, FCAR, CD1E, SIGLEC14, NLRP7, GLYATL1B, OR6K3, CLIC2, PEAK3, TRIM51
